Paper: PMC11686977 (part 2 of 3)
Source: Rummagene, which extracts columns of genes from supplementary tables. Genes are given as human symbols even where the study used another organism, and not in the table's order.

Column: 12967_2024_5960_MOESM9_ESM.xlsx-Sheet1-Unnamed_4
Genes (1657): AAGAB, AARS2, ABCD3, ABCE1, ABCF1, ABCF2, ABCF3, ABHD12, ABHD16A, ABI1, ACACA, ACAD9, ACADM, ACADVL, ACOT8, ACP1, ACSL3, ACTB, ACTBL2, ACTC1, ACTL8, ACTN1, ACTN2, ACTN4, ACTR2, ADAR, ADD1, ADD3, ADGRA3, ADGRL1, ADNP, AFDN, AFG3L2, AGGF1, AGK, AGPS, AHCY, AHCYL1, AHNAK, AHR, AHSA1, AIFM1, AIMP1, AIMP2, AJUBA, AKAP8, AKAP8L, ALB, ALDH18A1, ALDH3A2, ALDH4A1, ALDOC, ALG11, ALKBH5, ALOX12B, ALYREF, ANAPC7, ANK3, ANKLE2, ANKRD27, ANKRD28, ANP32A, ANP32B, ANP32E, ANXA1, ANXA11, ANXA2, ANXA7, ANXA9, AP1B1, AP3D1, AP3M1, AP3S1, APBB1, API5, APLP2, APOA1, APOBEC3C, APOL2, APP, APTX, ARCN1, ARF3, ARF4, ARF6, ARFGAP1, ARFGAP2, ARG1, ARHGAP12, ARHGAP27, ARHGAP39, ARHGAP5, ARHGEF1, ARHGEF17, ARHGEF6, ARID1A, ARL1, ARPC3, ARPC4, ASCC2, ASCC3, ASCL4, ASPH, ASS1, ATAD3A, ATAD3B, ATG3, ATN1, ATP1A1, ATP2A2, ATP5F1A, ATP5F1B, ATP5F1C, ATP5MF, ATP5PB, ATP5PO, ATXN2L, AUP1, AZGP1, BABAM2, BAG3, BAG4, BAIAP2, BAIAP2L1, BAZ1B, BCAR1, BCKDHA, BCKDK, BCLAF1, BCR, BDH1, BIRC3, BPIFA1, BPIFB1, BRD9, BRIX1, BUB3, BUD31, C1QBP, C1orf35, C6orf58, CAD, CALD1, CALR, CALU, CAMK2G, CAND1, CANX, CAPN1, CAPRIN1, CAPZA1, CAPZA2, CAPZB, CASK, CASP14, CAT, CAVIN1, CBFB, CBX3, CBX6, CCAR2, CCDC174, CCDC175, CCDC47, CCDC50, CCDC6, CCDC73, CCDC80, CCN1, CCT3, CCT5, CCT6A, CCT7, CD207, CD2BP2, CDC16, CDC27, CDC37, CDC42BPB, CDC42EP4, CDC5L, CDC73, CDH1, CDH3, CDIPT, CDK11A, CDK5RAP3, CDK7, CDK9, CDR2, CDR2L, CEBPB, CEP55, CEP85, CEPT1, CFL1, CGN, CHAF1A, CHCHD1, CHD4, CHERP, CHLSN, CHMP4B, CIITA, CIRBP, CKAP4, CKAP5, CLASP1, CLASRP, CLINT1, CLNS1A, CLPB, CLPX, CLTC, CLU, CMAS, CMSS1, CNN2, CNN3, CNOT1, CNOT12, CNOT4, CNOT9, CNP, COL5A1, COLGALT1, COMT, COPA, COPB1, COPB2, COPG1, COQ8A, CORO1B, CORO1C, CORO2A, COX6C, CPA4, CPEB4, CPSF1, CPSF2, CPSF6, CPSF7, CPT1A, CRISP3, CRKL, CRTAP, CRTC1, CRTC2, CRYBG1, CSDE1, CSE1L, CSNK1A1, CSNK2A1, CSNK2B, CSRP1, CSTA, CSTF2, CTNNA1, CTNNB1, CTNND1, CTPS1, CTSB, CTSD, CTTN, CUX1, CWC25, CYC1, CYFIP1, CYFIP2, DAP3, DARS1, DAZAP1, DBF4, DBN1, DBNL, DBT, DCAF7, DCD, DCUN1D5, DCXR, DDB1, DDHD1, DDOST, DDRGK1, DDX1, DDX17, DDX21, DDX23, DDX27, DDX39A, DDX39B, DDX3X, DDX41, DDX42, DDX46, DDX47, DDX49, DDX5, DDX50, DDX52, DDX56, DDX6, DECR2, DEK, DFFA, DGKA, DHCR24, DHRS7B, DHTKD1, DHX15, DHX16, DHX30, DHX36, DHX38, DHX8, DHX9, DIAPH3, DIS3, DKC1, DLAT, DLD, DLST, DLX3, DMBT1, DNA2, DNAJA1, DNAJA2, DNAJA3, DNAJB1, DNAJB11, DNAJB4, DNAJC1, DNAJC10, DNAJC11, DNAJC16, DNAJC21, DNAJC9, DNM1, DNMT1, DPF2, DPM1, DPYSL3, DRG1, DRG2, DSC1, DSC3, DSG1, DSG2, DSP, DSTN, DTX3L, DUSP11, DVL2, DVL3, DYNC1H1, E2F3, E2F4, EBNA1BP2, EDC3, EDC4, EEF1A1, EEF1A2, EEF1B2, EEF1D, EEF1E1, EEF1G, EEF2, EEF2K, EFHD1, EFTUD2, EGFR, EHD1, EHD2, EHD4, EHMT2, EIF1AX, EIF2AK2, EIF2S1, EIF2S2, EIF2S3, EIF3A, EIF3B, EIF3CL, EIF3D, EIF3E, EIF3F, EIF3G, EIF3H, EIF3I, EIF3J, EIF3K, EIF3L, EIF3M, EIF4A1, EIF4A2, EIF4A3, EIF4B, EIF4E, EIF4E2, EIF4G1, EIF4G2, EIF4H, EIF5, EIF5B, ELAVL1, ELF1, ELF2, ELF3, ELP1, ELP5, EMD, EML4, ENO1, EPN3, EPPK1, EPRS1, EPS15, EPS15L1, EPS8, ERAL1, ERBIN, ERC1, ERC2, ERI1, ERP44, ESF1, ESS2, ESYT1, ESYT2, ETF1, ETFA, ETFB, ETV3, EVPL, EWSR1, EXD2, EXOC4, EXOSC4, FABP5, FAF1, FAF2, FAM120A, FAM120B, FAM20B, FAM50A, FARS2, FARSA, FASN, FASTKD4, FAU, FBL, FBLN2, FBXO2, FEN1, FEZ2, FHL2, FIP1L1, FKBP10, FKBP11, FKBP8, FKBP9, FLAD1, FLG, FLG2, FLNA, FLNB, FLNC, FNBP1L, FNDC3B, FOXJ3, FRG1, FTSJ1, FUBP1, FUBP3, FUS, FUT8, FXR1, FYCO1, G3BP1, G3BP2, G6PD, GADD45GIP1, GALNT3, GANAB, GAPDH, GAPVD1, GARS1, GART, GATA6, GATAD2A, GCAT, GCDH, GFM1, GFPT1, GGCT, GGH, GIGYF2, GLRX3, GLT8D1, GLYR1, GMPPA, GNAI2, GNAI3, GNB1, GNL3, GOLGA2, GOLGB1, GON4L, GORASP1, GPKOW, GPX8, GRB2, GRHL2, GRSF1, GSDMA, GSR, GTF2B, GTF2E1, GTF2E2, GTF2I, GTPBP10, GTPBP4, GTPBP8, H1-0, H1-1, H1-10, H1-3, H1-5, H2AC20, H2AC21, H2AZ2, H2BC18, H3-3A, H4C1, HACD3, HADHA, HADHB, HAL, HAX1, HBA1, HBB, HBS1L, HDAC1, HDAC6, HDGF, HDLBP, HELZ, HEXIM1, HFE, HGS, HLA-B, HLTF, HMG20B, HMGA1, HMGA2, HMGB1, HMGB2, HMGB3, HNRNPA0, HNRNPA1, HNRNPA2B1, HNRNPA3, HNRNPAB, HNRNPC, HNRNPD, HNRNPDL, HNRNPF, HNRNPH1, HNRNPH2, HNRNPH3, HNRNPK, HNRNPL, HNRNPLL, HNRNPM, HNRNPR, HNRNPU, HNRNPUL1, HNRNPUL2, HOOK2, HP1BP3, HPR, HPX, HRNR, HS2ST1, HSD17B10, HSD17B12, HSDL2, HSP90AA1, HSP90AB1, HSPA1B, HSPA2, HSPA5, HSPA8, HSPA9, HSPB1, HSPD1, HSPG2, HSPH1, HTATSF1, HYCC1, IARS1, IDH2, IFI16, IGBP1, IGF2BP1, IGF2BP2, IGF2BP3, IGLL5, IK, ILF2, ILF3, IMMT, IMP3, IMPDH1, IMPDH2, INF2, INTS13, INTS3, IPO4, IPO5, IPO7, IPO9, IQGAP1, IQSEC1, IRF2BP2, IRF6, ITGB4, IWS1, JUP, KARS1, KDM1A, KHDRBS1, KHSRP, KIAA1671, KIF22, KIF2A, KIF2C, KIF3A, KIF3B, KIF4A, KIF5B, KIFAP3, KIFC1, KLF5, KLHL41, KPLCE, KPNA1, KPNA2, KPNA3, KPNA4, KPNB1, KRAS, KRR1, KRT1, KRT10, KRT13, KRT14, KRT15, KRT16, KRT17, KRT18, KRT19, KRT2, KRT23, KRT3, KRT33A, KRT4, KRT5, KRT6A, KRT6B, KRT7, KRT72, KRT77, KRT78, KRT8, KRT80, KRT81, KRT84, KRT85, KRT9, KRTCAP2, KTN1, L2HGDH, LAMB3, LAMC2, LAMTOR3, LARP1, LARP4, LARP4B, LARS1, LASP1, LCLAT1, LCN1, LCN15, LCP1, LDB1, LDHA, LDHB, LENG8, LIG3, LIMA1, LIN7C, LLGL1, LMNA, LMNB1, LMNB2, LMO7, LONP1, LOXL2, LPCAT1, LPCAT3, LPP, LRPPRC, LRRC47, LRRC59, LRWD1, LSG1, LSM12, LSM14A, LSM14B, LSM2, LSM4, LSR, LTF, LUC7L, LUC7L3, LYAR, LYN, LYRM4, LYZ, MAGT1, MAIP1, MAP1B, MAP1S, MAP4, MAP4K4, MAPK1, MAPRE1, MAPRE3, MARCKS, MARK2, MARS1, MATR3, MBOAT7, MCCC1, MCCC2, MCM2, MCM3, MCM4, MCM5, MCM6, MCM7, MCTS1, MCU, MDH2, MECP2, MED15, MFAP1, MGST2, MICOS13, MIDEAS, MISP, MKI67, MKRN2, MOGS, MPHOSPH10, MRGBP, MRM2, MRPL1, MRPL11, MRPL13, MRPL14, MRPL15, MRPL16, MRPL19, MRPL20, MRPL22, MRPL23, MRPL24, MRPL27, MRPL33, MRPL37, MRPL38, MRPL39, MRPL4, MRPL40, MRPL41, MRPL43, MRPL44, MRPL45, MRPL46, MRPL47, MRPL48, MRPL54, MRPL9, MRPS10, MRPS11, MRPS12, MRPS14, MRPS15, MRPS17, MRPS18B, MRPS2, MRPS21, MRPS22, MRPS23, MRPS24, MRPS25, MRPS26, MRPS27, MRPS28, MRPS31, MRPS33, MRPS34, MRPS35, MRPS5, MRPS7, MRPS9, MSH2, MSH6, MSI1, MSI2, MT-CO2, MTCH1, MTCH2, MTCL1, MTDH, MTHFD1, MTHFD2, MTIF2, MTREX, MTX1, MUC5B, MYBBP1A, MYH10, MYH14, MYH9, MYL12B, MYL6, MYL9, MYO1B, MYO1C, MYO1E, NACA, NADK2, NAGK, NAMPT, NAP1L1, NAT10, NCBP1, NCBP2, NCEH1, NCKAP1, NCOR2, NDUFA10, NDUFA13, NDUFA5, NDUFA6, NDUFB10, NDUFS1, NDUFS2, NDUFS3, NDUFS7, NELFA, NELFB, NELFCD, NELFE, NF2, NFATC2, NFIC, NFS1, NGDN, NHLRC2, NIPSNAP1, NIPSNAP2, NME1, NOA1, NOC4L, NONO, NOP56, NOP58, NPEPPS, NPLOC4, NPM1, NSFL1C, NSUN2, NTPCR, NUB1, NUBP2, NUCB1, NUCB2, NUCLEOLIN, NUDT16L1, NUDT21, NUFIP2, NUMA1, NUMB, NUP155, NUP205, NUP93, NXF1, OAT, OCIAD1, OCRL, OGDH, OLA1, OPA1, ORM1, OSBPL3, OSTC, OTUD4, P3H2, P3H3, P3H4, P4HA1, P4HB, PABPC1, PABPC4, PABPN1, PACSIN2, PACSIN3, PADI2, PAIP1, PALM2AKAP2, PALS1, PARD3, PARN, PARP1, PATJ, PBXIP1, PC, PCBP1, PCBP2, PCCA, PCCB, PCF11, PCK2, PCNA, PCYT1A, PDAP1, PDCD4, PDCD6IP, PDHB, PDHX, PDIA3, PDIA4, PDIA6, PDLIM1, PDLIM2, PDLIM5, PDLIM7, PDS5A, PDS5B, PELO, PEX1, PFKFB1, PFKFB2, PFKL, PFKM, PFKP, PGAM5, PGK1, PGM5, PHAX, PHB1, PHB2, PHF5A, PHF6, PHF8, PHGDH, PHLDB2, PI4KA, PICALM, PIGR, PIP, PKM, PKN2, PKP1, PKP2, PKP3, PLD3, PLEC, PLEKHA5, PLEKHA6, PLOD1, PLOD3, PMPCB, PNISR, PNKP, POF1B, POLD1, POLR1F, POLR1G, POLR2A, POLR2B, POLR2C, POLR2E, PON2, PPA1, PPA2, PPARD, PPFIA1, PPFIBP1, PPHLN1, PPIA, PPIB, PPIL1, PPIL2, PPIL4, PPL, PPM1G, PPP1CA, PPP1CB, PPP1CC, PPP1R10, PPP1R13L, PPP1R18, PPP1R9B, PPP2CB, PPP2R1A, PPP2R2A, PPP4R1, PPP4R4, PPP6C, PPP6R3, PQBP1, PRCC, PRDX1, PRDX2, PRDX4, PRDX6, PREB, PRKAA1, PRKAG2, PRKCI, PRKCSH, PRKDC, PRMT1, PRMT5, PRORP, PRP4K, PRPF19, PRPF3, PRPF31, PRPF38A, PRPF39, PRPF4, PRPF40A, PRPF6, PRPF8, PRPS1, PRPSAP1, PRR4, PRRC2A, PRRC2B, PRRC2C, PSIP1, PSMA3, PSMA4, PSMA6, PSMA7, PSMB6, PSMC1, PSMC2, PSMC3, PSMC4, PSMC5, PSMC6, PSMD2, PSMD3, PSMD4, PSME3, PSMG1, PSPC1, PTBP1, PTBP3, PTCD1, PTCD3, PTK2, PTK7, PTPN1, PTPN13, PTPN14, PTPN6, PTPRF, PTRH2, PUF60, PUM1, PUM2, PURA, PURB, PUSL1, PWP1, PXMP2, PXN, QARS1, QSOX2, RAB11A, RAB11FIP1, RAB11FIP5, RAB12, RAB13, RAB14, RAB18, RAB1B, RAB20, RAB2A, RAB32, RAB35, RAB3A, RAB3GAP1, RAB3GAP2, RAB5C, RAB6B, RAB8A, RABL3, RAC1, RAC2, RACK1, RAD23A, RAD23B, RAI14, RALA, RALB, RALY, RAMAC, RAN, RANBP1, RANBP2, RAP1A, RARS1, RARS2, RAVER1, RBBP4, RBBP6, RBFOX2, RBM10, RBM12B, RBM14, RBM15, RBM17, RBM22, RBM25, RBM26, RBM27, RBM3, RBM33, RBM39, RBM4, RBM42, RBM47, RBM4B, RBM5, RBM6, RBM7, RBMS1, RBMS2, RBMX, RBMXL1, RBSN, RCC2, RCN1, RCN2, RDX, RECQL, REL, REV1, RFC1, RFC2, RFC3, RFC4, RFC5, RGPD3, RHEB, RHOG, RHOT1, RHOT2, RIOK1, RMDN3, RNF113A, RNF216, RNF31, RNGTT, RNMT, RO60, RP9, RPA1, RPA2, RPA3, RPAP3, RPL10, RPL10A, RPL11, RPL12, RPL13, RPL13A, RPL14, RPL15, RPL17, RPL18, RPL18A, RPL19, RPL21, RPL22, RPL23, RPL23A, RPL24, RPL26, RPL27, RPL27A, RPL28, RPL29, RPL3, RPL30, RPL31, RPL34, RPL35, RPL37A, RPL38, RPL4, RPL5, RPL6, RPL7, RPL7A, RPL8, RPL9, RPLP0, RPLP2, RPN1, RPN2, RPS10, RPS11, RPS13, RPS14, RPS15, RPS15A, RPS16, RPS17, RPS18, RPS19, RPS2, RPS20, RPS21, RPS23, RPS24, RPS25, RPS26, RPS27, RPS28, RPS3, RPS3A, RPS4X, RPS5, RPS6, RPS6KA3, RPS6KA4, RPS7, RPS8, RPS9, RPSA, RPTOR, RRAS2, RRBP1, RRP9, RSL1D1, RTCB, RTN3, RTRAF, RUNX1, RUVBL1, RUVBL2, S100A10, S100A16, S100A7, S100A8, S100A9, SAFB, SAFB2, SAMD1, SAMHD1, SARNP, SARS2, SART1, SART3, SBSN, SCAF8, SCO1, SCRIB, SCYL1, SDF4, SDHA, SDHB, SEC13, SEC16A, SEC22B, SEC23A, SEC23B, SEC24C, SEC31A, SEC61B, SEPTIN10, SEPTIN11, SEPTIN2, SEPTIN7, SEPTIN9, SERBP1, SERPINB12, SERPINB3, SERPINH1, SET, SETD2, SF1, SF3A1, SF3A2, SF3A3, SF3B1, SF3B2, SF3B3, SF3B4, SF3B6, SFN, SFPQ, SFSWAP, SFXN1, SFXN2, SFXN3, SGPL1, SH3BP4, SH3GL1, SH3GLB2, SHMT2, SIPA1L3, SKIC2, SLAIN2, SLBP, SLC12A4, SLC16A1, SLC16A3, SLC1A3, SLC25A1, SLC25A10, SLC25A11, SLC25A12, SLC25A13, SLC25A18, SLC25A24, SLC25A3, SLC25A5, SLC25A6, SLC27A4, SLC2A1, SLC39A7, SLC3A2, SLC4A1AP, SLIRP, SLU7, SLX9, SMAD2, SMARCA4, SMARCA5, SMARCB1, SMARCC2, SMARCE1, SMC1A, SMC2, SMC4, SMCHD1, SMNDC1, SMU1, SNAP29, SND1, SNRNP200, SNRNP40, SNRNP70, SNRPA, SNRPA1, SNRPB, SNRPB2, SNRPD1, SNRPD2, SNRPD3, SNRPE, SNU13, SNW1, SNX18, SNX33, SNX6, SNX8, SNX9, SOX15, SOX17, SP3, SPCS3, SPEN, SPG7, SPTAN1, SPTLC1, SQOR, SQSTM1, SRGAP1, SRM, SRP14, SRP68, SRP72, SRP9, SRPRA, SRPRB, SRRM1, SRRT, SRSF1, SRSF10, SRSF11, SRSF3, SRSF6, SRSF7, SRSF8, SRSF9, SSB, SSBP1, SSR1, SSR4, STAM, STAT1, STAT2, STAU1, STEEP1, STIM1, STIM2, STK25, STK3, STK4, STON2, STRAP, STRBP, STT3B, STX6, SUB1, SUGP1, SUGT1, SUN2, SUPT4H1, SUPT5H, SUPT6H, SUPV3L1, SYNCRIP, SYNRG, SYPL1, TADA2B, TAF15, TAGLN2, TAOK1, TAP2, TAPBP, TARDBP, TARS1, TARS2, TARS3, TASOR, TAX1BP1, TBC1D10A, TBC1D5, TBCB, TBK1, TBL1X, TBL2, TBR1, TCOF1, TCP1, TEAD1, TEAD3, TEAD4, TECR, TFAM, TFAP2C, TFAP2D, TFB1M, TFB2M, TFCP2, TFG, TFIP11, TFRC, TGM2, TGM3, THBS1, THRAP3, THUMPD3, TIA1, TIAL1, TIMM50, TINAGL1, TIPRL, TJP1, TJP2, TJP3, TLN1, TMCO1, TMED10, TMED3, TMED5, TMEM106B, TMEM11, TMEM126A, TMEM214, TMEM247, TMEM33, TMEM43, TMPO, TNPO1, TNPO3, TNRC6B, TNS3, TOLLIP, TOMM34, TONSL, TOP1, TOP2A, TOP3A, TOR1AIP1, TOX4, TPD52L1, TPD52L2, TPM1, TPM3, TPM4, TPX2, TRA2A, TRA2B, TRAFD1, TRAP1, TREX1, TRIM25, TRIM26, TRIM28, TRIM29, TRIM4, TRIM41, TRIM56, TRIOBP, TRIP13, TRIP4, TRIP6, TRMT10C, TRMT1L, TSG101, TSLIG3A, TSLIG3B, TSR1, TST, TTC4, TUBA1A, TUBA1C, TUBA4A, TUBB, TUBB2A, TUBB3, TUBB4A, TUBB4B, TUBB6, TUBG1, TUFM, TUSC3, TXLNA, TXN, TXNIP, U2AF1L4, U2AF2, U2SURP, UACA, UBA52, UBAC1, UBAC2, UBAP2, UBAP2L, UBP1, UFD1, UFL1, UGDH, UGGT1, UHRF1, UNC45A, UPF1, UPP1, UQCRC1, UQCRC2, URGCP, USP10, USP14, USP15, USP4, USP5, USP7, USP9X, UTP14A, UTP3, VAPA, VARS1, VCP, VDAC2, VIM, VPS45, VPS4B, VTN, WBP11, WBP4, WDCP, WDHD1, WDR1, WDR3, WDR33, WDR5, WDR76, WDR82, WIZ, WRN, WRNIP1, XPO1, XRCC1, XRCC5, XRCC6, XRN1, XRN2, YAP1, YBX1, YBX3, YES1, YLPM1, YME1L1, YTHDF1, YTHDF2, YTHDF3, YWHAB, YWHAE, YWHAG, YWHAQ, YWHAZ, ZBTB7B, ZC3H11A, ZC3H14, ZC3H18, ZC3H4, ZC3HAV1, ZCCHC8, ZFR, ZFYVE19, ZG16B, ZGPAT, ZNF143, ZNF185, ZNF207, ZNF326, ZNF451, ZNF609, ZNF622, ZNF638, ZNF787, ZRANB2, ZYX

Column: 12967_2024_5960_MOESM9_ESM.xlsx-Sheet1-Unnamed_6
Genes (1851): AAAS, AAGAB, AAK1, AAR2, AARS2, AATF, ABCD1, ABCD3, ABCE1, ABCF1, ABCF2, ABCF3, ABHD12, ABHD16A, ABI1, ACACA, ACADM, ACADVL, ACLY, ACOT8, ACP1, ACSL1, ACSL3, ACSL5, ACTA1, ACTB, ACTBL2, ACTL8, ACTN1, ACTN2, ACTN4, ACTR1A, ACTR2, ADAR, ADCK1, ADD1, ADD3, ADGRA3, ADNP, AFDN, AFG3L2, AGGF1, AGK, AGPAT2, AGPS, AGTPBP1, AHCY, AHCYL1, AHDC1, AHNAK, AHSA1, AIFM1, AIFM2, AIMP1, AIMP2, AK6, AKAP8, AKAP8L, ALB, ALDH18A1, ALDH2, ALDH3A2, ALDH4A1, ALDOA, ALKBH5, ALOX12B, ALPP, ALYREF, ANAPC7, ANGEL1, ANK2, ANKHD1, ANKIB1, ANKRD27, ANLN, ANO2, ANP32A, ANP32B, ANP32E, ANXA1, ANXA11, ANXA2, ANXA7, ANXA8L1, ANXA9, AP2A1, AP2B1, AP2M1, AP3B1, AP3D1, APEX1, API5, APLP2, APOBEC3C, APOL2, APOOL, APP, ARCN1, ARF3, ARF4, ARF5, ARF6, ARFGAP1, ARFGAP2, ARFGAP3, ARG1, ARHGAP12, ARHGAP27, ARHGAP39, ARHGAP5, ARHGEF1, ARHGEF17, ARHGEF5, ARHGEF6, ARHGEF7, ARID1A, ARIH1, ARL1, ARL8A, ARMCX3, ARVCF, ASCC1, ASCC2, ASCC3, ASPH, ASS1, ATAD3A, ATAD3B, ATG3, ATG9A, ATN1, ATP1A1, ATP2A2, ATP5F1A, ATP5F1B, ATP5F1C, ATP5MF, ATP5MG, ATP5PB, ATP5PO, ATP6V1H, ATXN10, ATXN2L, ATXN3, AUP1, AURKA, AZGP1, BABAM2, BAG2, BAG3, BAG4, BAIAP2, BAIAP2L1, BANF1, BCAR1, BCKDHA, BCKDHB, BCKDK, BCLAF1, BCR, BDH1, BIRC2, BLM, BLMH, BRIX1, BUB3, BUD23, BUD31, BYSL, BZW2, C1QBP, CAD, CALD1, CALML3, CALML5, CALR, CALU, CAMK2G, CAND1, CANX, CAPN1, CAPN2, CAPRIN1, CAPZA1, CAPZB, CASK, CAT, CAVIN1, CBX3, CCAR1, CCAR2, CCDC124, CCDC174, CCDC47, CCDC50, CCDC6, CCDC80, CCN1, CCNK, CCNT1, CCT2, CCT3, CCT4, CCT5, CCT6A, CCT7, CCT8, CD2BP2, CDC16, CDC27, CDC37, CDC40, CDC42, CDC42BPB, CDC42BPG, CDC42EP1, CDC42EP3, CDC42EP4, CDC5L, CDC73, CDH1, CDH2, CDH3, CDK11B, CDK5RAP3, CDK9, CDKAL1, CDR2L, CEBPZ, CEP55, CEP85, CEPT1, CETN2, CFL1, CGGBP1, CHCHD1, CHCHD3, CHD1L, CHD2, CHD4, CHD8, CHERP, CHLSN, CHMP4B, CHTF18, CIRBP, CISD1, CKAP4, CKAP5, CKMT1A, CLASP2, CLASRP, CLCC1, CLINT1, CLK2, CLNS1A, CLPB, CLPX, CLTC, CMAS, CMSS1, CNN2, CNN3, CNOT1, CNOT12, CNOT2, CNOT9, CNP, COL5A1, COMT, COPA, COPB1, COPB2, COPE, COPG1, COQ5, COQ8A, COQ8B, CORO1C, CORO2A, COX6C, CPEB4, CPNE8, CPSF1, CPSF2, CPSF4, CPSF6, CPSF7, CPT1A, CRKL, CRTAP, CRTC2, CRTC3, CRYBG1, CSDE1, CSE1L, CSNK1A1, CSNK2A1, CSPG4, CSRP1, CSTF2, CSTF2T, CTNNA1, CTNNB1, CTNNBL1, CTNND1, CTPS1, CTSC, CTSD, CTTN, CTTNBP2NL, CUX1, CWC15, CWC25, CYC1, CYFIP1, DAP3, DARS1, DAZAP1, DBN1, DBNL, DBR1, DBT, DCAF7, DCD, DCTN2, DCUN1D5, DCXR, DDB1, DDOST, DDRGK1, DDX1, DDX17, DDX21, DDX23, DDX27, DDX28, DDX39A, DDX39B, DDX3X, DDX41, DDX42, DDX46, DDX47, DDX5, DDX50, DDX52, DDX54, DDX56, DDX6, DECR2, DEK, DERL1, DFFA, DGCR2, DGKA, DHCR7, DHRS7B, DHTKD1, DHX15, DHX16, DHX30, DHX36, DHX38, DHX57, DHX8, DHX9, DIAPH3, DIDO1, DIS3, DKC1, DLAT, DLD, DLG1, DLST, DMAC2, DNAAF5, DNAJA1, DNAJA2, DNAJA3, DNAJB11, DNAJB12, DNAJC10, DNAJC11, DNAJC19, DNAJC21, DNAJC3, DNAJC7, DNAJC8, DNAJC9, DNM1, DNMT1, DOCK7, DPM1, DPYSL3, DRAP1, DRG1, DRG2, DSC1, DSG1, DSG2, DSP, DSTN, DTX2, DUSP11, DVL2, DVL3, DYNC1H1, EBNA1BP2, ECD, EDC3, EDC4, EEF1A1, EEF1A2, EEF1B2, EEF1D, EEF1E1, EEF1G, EEF2, EEF2K, EFHD1, EFTUD2, EGFR, EHD1, EHD2, EHD4, EIF1, EIF1AX, EIF2AK2, EIF2B4, EIF2S1, EIF2S2, EIF2S3, EIF3A, EIF3B, EIF3CL, EIF3D, EIF3E, EIF3F, EIF3G, EIF3H, EIF3I, EIF3J, EIF3L, EIF3M, EIF4A1, EIF4A2, EIF4A3, EIF4B, EIF4E, EIF4E2, EIF4G1, EIF4G2, EIF4H, EIF5, EIF5A, EIF5B, ELAVL1, ELOVL5, ELP1, EMC1, EMD, ENO1, ENTR1, EPB41L2, EPB41L4B, EPHA2, EPN1, EPN3, EPPK1, EPRS1, EPS15, EPS15L1, EPS8, ERAL1, ERBIN, ERC1, ERCC3, ERI1, ERP44, ESF1, ESRP1, ESS2, ESYT1, ESYT2, ETF1, ETFA, EWSR1, EXD2, EXOC4, EXOC6B, EXOSC9, FABP5, FAF1, FAF2, FAM120A, FAM20B, FAM50A, FAR1, FARP1, FARS2, FARSA, FARSB, FASN, FASTKD2, FASTKD4, FAU, FBL, FBLN2, FBXO2, FEN1, FEZ2, FHL2, FIP1L1, FKBP10, FKBP11, FKBP8, FKBP9, FLAD1, FLG2, FLII, FLNA, FLNB, FLNC, FLOT1, FNBP1L, FNDC3B, FOXJ3, FTSJ1, FTSJ3, FUBP1, FUBP3, FUS, FUT8, FXR1, FXR2, FYCO1, G3BP1, G3BP2, G6PD, GADD45GIP1, GALC, GALNT3, GANAB, GAPDH, GAPVD1, GAR1, GARS1, GART, GATA4, GBF1, GCAT, GCDH, GCN1, GFM1, GFPT1, GGCT, GIGYF1, GIGYF2, GLRX3, GLYR1, GMPS, GNAI2, GNB4, GNL1, GNL3, GOLGA2, GOPC, GORASP1, GPATCH8, GPBP1, GPKOW, GPRC5A, GPX8, GRHL2, GRSF1, GSDMA, GSDMD, GSR, GTF2B, GTF2E1, GTF2E2, GTF2H1, GTF2H4, GTF2I, GTF3C5, GTPBP1, GTPBP10, GTPBP4, H1-0, H1-1, H1-10, H1-3, H1-5, H2AC20, H2AZ2, H2BC21, H3-3A, H4C1, HACD3, HADHA, HADHB, HAX1, HBA1, HBB, HBS1L, HDAC1, HDAC6, HDGF, HDHD5, HDLBP, HEATR3, HELZ, HEXIM1, HFE, HGS, HK2, HLA-B, HLA-F, HLTF, HMBOX1, HMGA1, HMGB1, HMGB2, HNRNPA0, HNRNPA1, HNRNPA2B1, HNRNPA3, HNRNPAB, HNRNPC, HNRNPD, HNRNPDL, HNRNPF, HNRNPH1, HNRNPH2, HNRNPH3, HNRNPK, HNRNPL, HNRNPLL, HNRNPM, HNRNPR, HNRNPU, HNRNPUL1, HNRNPUL2, HOOK1, HOOK2, HP1BP3, HRNR, HS1BP3, HS2ST1, HSD17B10, HSD17B12, HSDL2, HSP90AA1, HSP90AB1, HSP90B1, HSPA1B, HSPA2, HSPA5, HSPA8, HSPA9, HSPB1, HSPD1, HSPG2, HSPH1, HTATSF1, HYCC1, IARS1, IARS2, IDH2, IDH3B, IFI16, IGBP1, IGF2BP1, IGF2BP2, IGF2BP3, IK, ILF2, ILF3, IMMT, IMP3, IMPDH1, IMPDH2, INF2, INTS3, IPO4, IPO5, IPO7, IPO9, IQGAP1, IRF6, ITGB4, ITPKC, ITPR3, ITSN2, IVNS1ABP, JAK1, JPT1, JUNB, JUP, KARS1, KCTD5, KHDRBS1, KHSRP, KIAA1217, KIAA1671, KIF13A, KIF1A, KIF22, KIF2C, KIF3A, KIF3B, KIF4A, KIF5B, KIFAP3, KIFC1, KIFC3, KIRREL1, KLC1, KLF5, KLHL22, KPNA1, KPNA2, KPNA3, KPNA4, KPNA6, KPNB1, KRAS, KRR1, KRT1, KRT10, KRT12, KRT13, KRT14, KRT15, KRT16, KRT17, KRT18, KRT19, KRT2, KRT4, KRT5, KRT6A, KRT6B, KRT7, KRT72, KRT78, KRT79, KRT8, KRT80, KRT81, KRT85, KRT9, KTN1, L2HGDH, LAMB3, LAMC2, LAMTOR3, LARP1, LARP4, LARP4B, LARP7, LARS1, LASP1, LBR, LCLAT1, LCN1, LDB1, LDHA, LEMD2, LEMD3, LGALS3BP, LGMN, LIG3, LIMA1, LIN7C, LLGL1, LMNA, LMNB1, LMNB2, LMO7, LONP1, LOXL2, LPCAT1, LPCAT3, LPP, LRCH4, LRPPRC, LRRC1, LRRC47, LRRC59, LSG1, LSM12, LSM14A, LSM14B, LSM2, LSM4, LSR, LUC7L2, LUC7L3, LYAR, LYRM4, MACC1, MAGT1, MAIP1, MAP1A, MAP1B, MAP4, MAP4K2, MAP4K4, MAP4K5, MAPK1, MAPRE1, MAPRE3, MARCKS, MARS1, MAT2A, MATR3, MAZ, MBOAT7, MCCC1, MCCC2, MCM2, MCM3, MCM4, MCM5, MCM6, MCM7, MCU, MECP2, MED15, MESD, METTL17, METTL2B, MFAP1, MFN2, MGAT2, MGST2, MGST3, MICAL3, MICU1, MISP, MKI67, MKRN2, MLEC, MOGS, MOV10, MPLKIP, MRE11, MRPL1, MRPL11, MRPL13, MRPL14, MRPL15, MRPL16, MRPL17, MRPL18, MRPL19, MRPL20, MRPL22, MRPL24, MRPL27, MRPL3, MRPL33, MRPL37, MRPL38, MRPL39, MRPL4, MRPL40, MRPL41, MRPL43, MRPL44, MRPL45, MRPL48, MRPL54, MRPL55, MRPL9, MRPS10, MRPS12, MRPS14, MRPS15, MRPS16, MRPS17, MRPS18A, MRPS18B, MRPS2, MRPS21, MRPS22, MRPS23, MRPS24, MRPS25, MRPS26, MRPS27, MRPS28, MRPS30, MRPS31, MRPS33, MRPS34, MRPS35, MRPS5, MRPS6, MRPS7, MRPS9, MSH2, MSH6, MSI1, MSI2, MT-CO2, MTCH1, MTCH2, MTCL1, MTDH, MTERF3, MTHFD1, MTIF2, MTREX, MVP, MYBBP1A, MYH10, MYH14, MYH9, MYL12B, MYL6, MYL9, MYO1B, MYO1C, MYO1E, MYOF, NACA, NACC1, NADK2, NAGK, NAMPT, NAP1L1, NAP1L4, NAPA, NAPG, NARS1, NAT10, NCBP1, NCBP2, NCBP3, NCEH1, NCKAP1, NCOA5, NCOR2, NDUFA10, NDUFA13, NDUFA5, NDUFA6, NDUFA9, NDUFB10, NDUFS1, NDUFS2, NDUFS3, NDUFS5, NDUFS7, NDUFV1, NELFB, NELFCD, NELFE, NEMF, NES, NEU1, NF2, NFATC2IP, NFIC, NFS1, NHSL3, NIPBL, NIPSNAP1, NIPSNAP2, NKRF, NME1, NOA1, NOB1, NOC2L, NOC4L, NOLC1, NONO, NOP14, NOP16, NOP56, NOP58, NOP9, NOSIP, NOTCH2, NPEPPS, NPLOC4, NPM1, NSFL1C, NSUN2, NSUN5, NTPCR, NUB1, NUBP2, NUCB1, NUCB2, NUCLEOLIN, NUDC, NUDT16L1, NUDT21, NUFIP2, NUMA1, NUMB, NUP133, NUP153, NUP155, NUP160, NUP205, NUP214, NUP93, NXF1, OAT, OCIAD1, OCRL, OGDH, OIT3, OPA1, OSBPL10, OSBPL3, OSBPL9, OTUD4, OXA1L, P3H1, P3H2, P3H3, P3H4, P4HA1, P4HB, PABPC1, PABPC4, PABPN1, PACSIN2, PACSIN3, PADI2, PAIP1, PAK1IP1, PALLD, PALM2AKAP2, PALS1, PANK4, PARD3, PARN, PARP1, PARP9, PATJ, PBXIP1, PC, PCBP1, PCBP2, PCCA, PCCB, PCF11, PCID2, PCK2, PCNP, PCSK6, PCYT1A, PDAP1, PDCD11, PDCD4, PDCD6IP, PDCL3, PDE4DIP, PDHA1, PDHB, PDHX, PDIA3, PDIA4, PDIA6, PDLIM5, PDLIM7, PDP1, PDS5A, PDS5B, PDXDC1, PECR, PELO, PEPD, PES1, PEX1, PFDN2, PFKFB2, PFKL, PFKM, PFKP, PGAM5, PGRMC1, PHAX, PHB1, PHB2, PHF23, PHGDH, PHLDB2, PI4KA, PIAS1, PICALM, PIGK, PIGS, PIP, PISD, PKM, PKN2, PKP1, PKP2, PKP3, PLAA, PLD3, PLEC, PLEKHA5, PLEKHA6, PLEKHM2, PLOD1, PLOD3, PMPCB, PNKP, POLD1, POLD2, POLD3, POLG, POLR1F, POLR1G, POLR2A, POLR2B, POLR2C, POLR2E, POLRMT, PON2, PPA1, PPA2, PPFIA1, PPFIBP1, PPHLN1, PPIA, PPIB, PPIL2, PPIL4, PPL, PPM1G, PPP1CA, PPP1CB, PPP1CC, PPP1R10, PPP1R13L, PPP1R9B, PPP2CB, PPP2R1A, PPP2R2A, PPP2R3A, PPP2R5D, PPP4C, PPP4R1, PPP6C, PPP6R3, PQBP1, PRAF2, PRCC, PRDX1, PRDX2, PRDX3, PRDX4, PRDX6, PREB, PRIM2, PRKAA1, PRKAB1, PRKAG1, PRKCI, PRKCQ, PRKCSH, PRKD2, PRKDC, PRMT1, PRMT5, PRORP, PRP4K, PRPF19, PRPF3, PRPF31, PRPF38A, PRPF4, PRPF40A, PRPF6, PRPF8, PRPS1, PRRC2A, PRRC2B, PRRC2C, PRXL2A, PSIP1, PSMA2, PSMA3, PSMA4, PSMA6, PSMA7, PSMB4, PSMB5, PSMB6, PSMC1, PSMC2, PSMC3, PSMC4, PSMC5, PSMC6, PSMD1, PSMD2, PSMD3, PSMD4, PSMD5, PSME1, PSME2, PSME3, PSMG1, PSPC1, PTBP1, PTBP3, PTCD1, PTCD3, PTGES2, PTGES3, PTK2, PTK2B, PTPN1, PTPN11, PTPN13, PTPN6, PTRH2, PUF60, PUM1, PUM2, PURA, PURB, PWP1, PXMP2, PXN, PYM1, QARS1, QPCTL, QSOX2, RAB10, RAB11A, RAB11FIP1, RAB13, RAB14, RAB18, RAB1B, RAB29, RAB31, RAB34, RAB35, RAB3C, RAB3GAP1, RAB3GAP2, RAB5C, RAB6B, RAB8A, RAC1, RAC2, RACK1, RAD23B, RAE1, RALA, RALB, RALY, RALYL, RAMAC, RAN, RANBP2, RANGAP1, RAP1B, RAP2C, RARS1, RARS2, RBBP4, RBBP5, RBBP6, RBFOX2, RBM10, RBM12B, RBM14, RBM15, RBM15B, RBM17, RBM22, RBM25, RBM26, RBM27, RBM3, RBM33, RBM39, RBM4, RBM42, RBM47, RBM4B, RBM5, RBM6, RBM7, RBMS1, RBMS2, RBMX, RBMX2, RBMXL1, RBSN, RCC2, RCN1, RCN2, RDH13, RDX, RECQL, REL, RELA, RER1, RETREG3, RFC1, RFC2, RFC3, RFC4, RFC5, RHEB, RHOA, RHOG, RHOT1, RHOT2, RIOK1, RIPK1, RIPOR1, RMDN3, RNF114, RNF216, RNF31, RNH1, RNMT, RPA1, RPA2, RPA3, RPAP3, RPL10, RPL10A, RPL11, RPL12, RPL13, RPL13A, RPL14, RPL15, RPL17, RPL18, RPL19, RPL21, RPL22, RPL23, RPL23A, RPL24, RPL26, RPL27, RPL27A, RPL28, RPL29, RPL3, RPL30, RPL31, RPL32, RPL35, RPL35A, RPL36, RPL37A, RPL38, RPL4, RPL5, RPL6, RPL7, RPL7A, RPL8, RPL9, RPLP0, RPLP2, RPN1, RPN2, RPP30, RPRD2, RPS10, RPS11, RPS13, RPS14, RPS15, RPS15A, RPS16, RPS17, RPS18, RPS19, RPS2, RPS20, RPS21, RPS23, RPS24, RPS25, RPS26, RPS27, RPS28, RPS29, RPS3, RPS3A, RPS4X, RPS5, RPS6, RPS6KA4, RPS7, RPS8, RPS9, RPSA, RPTOR, RRAGC, RRAS, RRBP1, RRP15, RRP9, RSL1D1, RTCA, RTCB, RTF2, RTN4, RTRAF, RUNX1, RUVBL1, RUVBL2, RWDD1, S100A10, S100A8, S100A9, SAFB, SAFB2, SAMD1, SAMD4B, SAMHD1, SAP18, SARNP, SARS2, SART1, SART3, SBSN, SCAF11, SCAMP3, SCO1, SCP2, SCRIB, SCYL1, SCYL2, SDF4, SDHA, SDHB, SEC11A, SEC16A, SEC22B, SEC23A, SEC23B, SEC23IP, SEC24A, SEC24C, SEC31A, SEC61A1, SEC61B, SEC61G, SEC63, SELENOH, SEPTIN10, SEPTIN11, SEPTIN2, SEPTIN7, SEPTIN9, SERBP1, SERPINA2, SERPINB12, SERPINB3, SERPINH1, SET, SETD2, SF1, SF3A1, SF3A2, SF3A3, SF3B1, SF3B2, SF3B3, SF3B4, SF3B6, SFN, SFPQ, SFSWAP, SFXN1, SFXN2, SFXN3, SGPL1, SH2D4A, SH3BP4, SH3GL1, SHCBP1, SKIC2, SLBP, SLC12A4, SLC16A1, SLC16A3, SLC1A3, SLC25A1, SLC25A10, SLC25A11, SLC25A12, SLC25A13, SLC25A19, SLC25A24, SLC25A3, SLC25A35, SLC25A5, SLC25A6, SLC27A1, SLC27A4, SLC2A1, SLC30A7, SLC35B2, SLC39A7, SLC3A2, SLC4A1AP, SLIRP, SLU7, SMAD2, SMAD5, SMARCA4, SMARCA5, SMARCB1, SMARCC2, SMARCE1, SMC1A, SMC2, SMC3, SMC4, SMCHD1, SMG7, SMNDC1, SMU1, SNAP29, SND1, SNRNP200, SNRNP40, SNRNP70, SNRPA, SNRPA1, SNRPB, SNRPB2, SNRPC, SNRPD1, SNRPD2, SNRPD3, SNRPE, SNRPF, SNU13, SNW1, SNX18, SNX6, SNX8, SNX9, SON, SOX15, SP3, SP6, SPATS2L, SPCS3, SPEN, SPG7, SPTAN1, SPTLC1, SPTY2D1, SQOR, SQSTM1, SRGAP1, SRM, SRP14, SRP54, SRP68, SRP72, SRP9, SRPK1, SRPRA, SRPRB, SRRM1, SRRT, SRSF1, SRSF10, SRSF11, SRSF3, SRSF4, SRSF5, SRSF6, SRSF7, SRSF8, SRSF9, SSB, SSBP1, SSH3, SSR1, STAG2, STAM, STAM2, STARD13, STAT1, STAT2, STAT3, STAU1, STIM1, STIP1, STK11IP, STK25, STK3, STK4, STON2, STRAP, STRBP, STRN4, STT3A, STT3B, SUB1, SUCLA2, SUGP1, SUGT1, SUN2, SUPT5H, SUPT6H, SUPV3L1, SYMPK, SYNCRIP, TAB1, TADA2B, TAF15, TAGLN2, TAOK1, TAP2, TAPBP, TARDBP, TARS1, TARS2, TAX1BP1, TBCB, TBK1, TBL1XR1, TBL2, TCEA3, TCOF1, TCP1, TDP2, TDRKH, TEAD1, TEAD3, TEAD4, TECR, TFAM, TFAP2B, TFAP2C, TFAP2D, TFB2M, TFCP2, TFG, TFIP11, TFRC, TGM2, TGM3, THBS1, THRAP3, THUMPD1, THUMPD3, TIA1, TIAL1, TIMM44, TIMM50, TIMMDC1, TIPRL, TJP1, TJP2, TJP3, TLN1, TM9SF2, TMCO1, TMED10, TMED3, TMEM106B, TMEM126A, TMEM165, TMEM214, TMEM33, TMEM41B, TMEM43, TMOD3, TMPO, TMTC3, TNPO1, TNPO3, TNRC6B, TNS3, TOLLIP, TOM1, TOM1L2, TOMM70, TONSL, TOP1, TOR1AIP1, TOR1AIP2, TOX4, TPD52L1, TPD52L2, TPM1, TPM3, TPM4, TPX2, TRA2A, TRA2B, TRAFD1, TRAP1, TREX1, TRIM25, TRIM26, TRIM28, TRIM29, TRIM32, TRIM4, TRIM41, TRIOBP, TRIP10, TRIP13, TRIP4, TRIP6, TRIR, TRMT10C, TRMT2A, TRPT1, TSG101, TSLIG3A, TSLIG3B, TST, TTC4, TTC7A, TUBA1A, TUBA1C, TUBA4A, TUBB, TUBB2A, TUBB3, TUBB4A, TUBB4B, TUBB6, TUBG1, TUFM, TXLNA, TXN, TXNDC5, TXNIP, U2AF2, U2SURP, UACA, UBA5, UBA52, UBAC1, UBAC2, UBAP2, UBAP2L, UBE2L5, UBE2M, UBE3C, UBP1, UFD1, UFL1, UGDH, UGGT1, UHRF1, UPF1, UQCRC1, UQCRC2, URGCP, USP10, USP13, USP14, USP15, USP4, USP48, USP5, USP7, USP9X, UTP14A, VAPA, VAPB, VARS1, VCP, VDAC2, VIM, VPS37A, VPS45, VPS4B, VWA8, WASL, WBP11, WBP4, WDCP, WDHD1, WDR1, WDR33, WDR5, WDR72, WDR77, WDR82, WRNIP1, XAB2, XIAP, XPO1, XPO5, XPOT, XRCC1, XRCC5, XRCC6, XRN2, YAP1, YARS1, YBX1, YBX3, YES1, YLPM1, YME1L1, YTHDC1, YTHDF1, YTHDF2, YTHDF3, YWHAB, YWHAE, YWHAG, YWHAQ, YWHAZ, YY1, ZBTB7B, ZC3H14, ZC3H15, ZC3H18, ZC3H4, ZC3HAV1, ZCCHC8, ZFR, ZFYVE19, ZGPAT, ZNF143, ZNF185, ZNF207, ZNF326, ZNF346, ZNF638, ZNF787, ZRANB2, ZYX
